Gene lists read by software from the paper's tables and supplementary files (Rummagene). Names were converted to human gene symbols, whatever the organism studied; row order is not kept.

Genes (9): ABCA12, EBP, KRT1, KRT10, KRT2, SLC27A4, SPINK5, STS, TGM5
Column: MGG3-12-e70000.nxml-TABLE_1-Gene

Paper: PMC11348405
